Paper: PMC8932128
Gene lists read by software from the paper's tables and supplementary files (Rummagene). Names were converted to human gene symbols, whatever the organism studied; row order is not kept.

Column: 12859_2022_Article_4627.nxml--A_thaliana
Caption: we indeed observe evidence that several yeast, plant, and mouse genes among the top **2**  Interaction relationships\documentclass[12pt]{minimal} \usepackage{amsmath} \usepackage{wasysym} \usepackage{amsfonts} \usepackage{amssymb} \usepackage{amsbsy} \usepackage{mathrsfs} \usepackage{upgreek} \setlength{\oddsidemargin}{-69pt} \begin{document}$$^*$$\end{document}∗ between core TFs and non-core that appear in the top 25 TFs as ranked by DL \documentclass[12pt]{minimal} \usepackage{amsmath} \usepackage{wasysym} \usepackage{amsfonts} \usepackage{amssymb} \usepackage{amsbsy} \usepackage{mathrsfs} \usepackage{upgreek} \setlength{\oddsidemargin}{-69pt} \begin{document}$$\times$$\end{document}× JTK\documentclass[12pt]{minimal} \usepackage{amsmath} \usepackage{wasysym} \usepackage{amsfonts} \usepackage{amssymb} \usepackage{amsbsy} \usepackage{mathrsfs} \usepackage{upgreek} \setlength{\oddsidemargin}{-69pt} \begin{document}$$^{\dagger }$$\end{document}†GeneEGR1KLF10NFICATF5ESR1SREBF1
Genes (25): PPARD NFIL3 RFXANK MAFB EGR1 KLF10 NPAS2 AHCTF1 DBP RORC STAT5B CREM BMAL1 LITAF KLF13 BHLHE41 ESR1 ATF5 TEF NR1D1 NR1D2 ZBTB21 SREBF1 NFIC CLOCK

Column: 12859_2022_Article_4627.nxml--Unnamed_4
Genes (19): DMRTA2 BNC2 NPAS3 POU4F1 TBX1 LHX1 LDHC OVOL2 HOXC6 BMAL1 EN2 MESP1 DBP HOXC4 CDX4 NR1D1 NPAS2 EGR1 FOXO6

Column: 12859_2022_Article_4627.nxml--Unnamed_3
Genes (6): ATF5 EGR1 SREBF1 KLF10 NFIC ESR1
